Paper: PMC11719703
Source: Rummagene, which extracts columns of genes from supplementary tables. Genes are given as human symbols even where the study used another organism, and not in the table's order.

Column: cells-14-00047.nxml-Table_1-CMT1_Subtype
Genes (8): PMP22 NEFL PMP2 MPZ FBLN5 ITPR3 EGR2 POLR3B
